Paper: PMC12426409
Source: Rummagene, which extracts columns of genes from supplementary tables. Genes are given as human symbols even where the study used another organism, and not in the table's order.

Column: DataSheet1.pdf-5-Unnamed_0
Genes (6): BCL2, CASP3, MTOR, NFKBIA, NLRP3, RHBDL1
